Paper: PMC11319207
Gene lists read by software from the paper's tables and supplementary files (Rummagene). Names were converted to human gene symbols, whatever the organism studied; row order is not kept.

Column: 41588_2024_1852_MOESM23_ESM.xls-ED_Fig_10d-Unnamed_0; 41588_2024_1852_MOESM23_ESM.xls-ED_Fig_10e-Unnamed_0
Genes (7): BRD4 H2AZ1 H2BC21 MED1 MED6 POU5F1 TBP

Column: 41588_2024_1852_MOESM23_ESM.xls-ED_Fig_10f-Unnamed_0; 41588_2024_1852_MOESM23_ESM.xls-ED_Fig_10g-Unnamed_0
Genes (5): BRD4 MED1 MED6 POU5F1 TBP
